Paper: PMC11892645
Gene lists read by software from the paper's tables and supplementary files (Rummagene). Names were converted to human gene symbols, whatever the organism studied; row order is not kept.

Column: pnas.2418949122.sd02.xlsx-Gene_List_compare-IMPa_ST7
Genes (144): FBLN2, DCP1A, LRP1B, MBP, FLRT2, MAVS, APC, LRP8, ASTN2, PRG4, LRP1, DNER, ICAM5, TENM3, CD248, FXYD5, MRC2, SCG3, LRP4, OLFM1, ACY3, C1QL3, HEG1, CD81, NUCB1, GFRA1, UACA, MED13, ROBO1, PI4KA, NPDC1, NCAM1, RTL9, EMB, QSOX1, KCNH1, HYOU1, HCN1, SSR1, SELENOP, SPON1, NLGN2, LDLR, VCAN, HBEGF, DMRT1, KCNA5, DAG1, FMN1, GPR37, SYN2, EDNRB, IGFBP5, SEZ6, NFASC, RGMB, NCAN, ANK2, CSPG5, SPRY3, ITIH1, NTSR2, SNAP91, ZFR, RGMA, LRFN3, GPR63, SCAP, TRIP12, ERP44, PARM1, EVI2A, AGRN, LUZP2, ABCB9, FNIP2, GFRA2, APOE, FBLN5, NLGN4X, SYT1, ABCA2, MAG, NID2, CCAR1, NLGN1, BZW2, ATP4A, NPTXR, SDC1, APLP2, FZD3, VWF, CNNM1, MYO9A, APOBR, RADIL, PIANP, SDC2, CSPG4, APLP1, VLDLR, AJAP1, OTOR, CSF1, PDPN, MAP1B, SDC3, NEK3, MCAM, FLRT1, MYD88, FZD1, NRCAM, DISP2, DPP6, EFNA3, WDR19, LRP11, FETUB, MYH4, MFSD6, GPC4, LOXL3, INSR, GNPTG, LAMP1, SYN1, CD44, OMG, BSN, PORCN, LAG3, NRP1, STX1B, PTPRN, PRELP, LMAN1, ISLR2, NID1, CFH, RAB3A, PRRT3, CADM1
